Gene lists read by software from the paper's tables and supplementary files (Rummagene). Names were converted to human gene symbols, whatever the organism studied; row order is not kept.

Genes (5): SOCS1 SOCS2 SOCS5 OCA2 SOCS3
Column: 12888_2019_Article_2396.nxml--Genes
Caption: genes increased the specificity of tests and resulted in diagnostic power of 0.93. Table **6**  The results of ROC curve analysis (a: Youden index, b: Significance Level P (Area = 0.5), Estimate criterion: optimal cut-off point for gene expression)SOCS1SOCS2SOCS3SOCS5Combination of four genes

Paper: PMC6915962
